Paper: PMC12376755
Source: Rummagene, which extracts columns of genes from supplementary tables. Genes are given as human symbols even where the study used another organism, and not in the table's order.

Column: 12866_2025_Article_4233.nxml-Table_2-Gene_name
Genes (5): TLR5, NOD1, TLR6, NOD2, IL6
